Paper: PMC11191046
Source: Rummagene, which extracts columns of genes from supplementary tables. Genes are given as human symbols even where the study used another organism, and not in the table's order.

Column: hep-80-087.nxml-TABLE_1-Unnamed_2; hep-80-087.nxml-TABLE_2-Unnamed_2
Genes (10): MOBP, TM6SF2, PARVB, SUGP1, SAMM50, GATAD2A, HLA-DQB1, MAU2, PNPLA3, TERT
